Gene lists read by software from the paper's tables and supplementary files (Rummagene). Names were converted to human gene symbols, whatever the organism studied; row order is not kept.

Genes (12): AARS1, SIRT3, KAT7, HDAC2, KAT8, SIRT2, HDAC3, HDAC1, KAT2A, KAT5, SIRT1, ATAT1
Column: 41420_2025_2408_MOESM1_ESM.docx-0-Enzyme

Paper: PMC12043837
